Source: Rummagene, which extracts columns of genes from supplementary tables. Genes are given as human symbols even where the study used another organism, and not in the table's order.

Genes (15): IL13, IFNG, GATA3, CD40LG, IL1B, FASLG, EOMES, CCR6, CD19, IL10, CD209, IL4, PRF1, IL17A, IL2
Column: epi-8-694.nxml--Gene
Caption: the development of new epigenetic-based post-transplant biomarkers that have direct applications in clinical practice (**Table 1**)  Table 1. Epigenetic modifications as potential biomarkers of tolerance after solid organ transplantationIFNGTBX21 (T-bet)IL4IL13GATA3IL17RORC (ROR-γt)FoxP3CCR6CD40LIL2PDCD1 (PD1)EOMESGRZBPRF1KLRK1 (NKG2D)KIRsFASLCD19PRDM1 (BLIMP1)IL10IL1BCD209

Paper: PMC3781188
